Paper: PMC8578255
Source: Rummagene, which extracts columns of genes from supplementary tables. Genes are given as human symbols even where the study used another organism, and not in the table's order.

Column: 41467_2021_26674_MOESM7_ESM.txt--genes
Caption: Orphanet database, the largest rare disease ontology and resource for genetic associations (Supplementary Data **4**)  Supplementary Data 4
Genes (1893): AARS1, AARS2, AASS, ABAT, ABCA1, ABCA12, ABCA3, ABCA5, ABCB11, ABCB4, ABCB6, ABCB7, ABCC2, ABCC8, ABCC9, ABCD1, ABCD4, ABHD12, ABHD5, ACAD8, ACAD9, ACADL, ACADM, ACADS, ACADSB, ACADVL, ACAN, ACAT1, ACER3, ACO2, ACOX1, ACP5, ACSF3, ACTA1, ACTA2, ACTB, ACTG2, ACVR1, ACY1, ADA, ADA2, ADAM10, ADAMTS13, ADAMTS18, ADAMTS2, ADAMTSL1, ADAR, ADAT3, ADCY10, ADCY5, ADGRE2, ADGRG1, ADK, ADNP, ADORA2A, ADSL, ADSS1, AFF4, AFG2A, AFG3L2, AFP, AGA, AGGF1, AGL, AGPS, AGXT, AHCY, AHDC1, AICDA, AIFM1, AIMP1, AIRE, AK1, AK2, AKR1D1, AKT2, ALAD, ALAS2, ALB, ALDH18A1, ALDH3A2, ALDH4A1, ALDH5A1, ALDH6A1, ALDOA, ALDOB, ALG1, ALG11, ALG12, ALG13, ALG2, ALG3, ALG6, ALG8, ALG9, ALK, ALMS1, ALPL, ALS2, ALX1, ALX3, ALX4, AMACR, AMER1, AMPD2, ANK1, ANK3, ANKH, ANKRD11, ANO10, ANO3, ANO5, ANO6, ANTXR1, ANTXR2, AP1S1, AP1S2, AP2S1, AP3B1, AP3D1, AP5Z1, APC, APOA1, APOA2, APOC2, APOE, APP, APRT, APTX, AQP5, AR, ARG1, ARHGEF10, ARHGEF9, ARID1B, ARL6IP1, ARL6IP6, ARSB, ARSI, ARSL, ARX, ASAH1, ASL, ASNS, ASPA, ASPH, ASS1, ASXL3, ATAD3A, ATCAY, ATIC, ATL1, ATM, ATN1, ATP13A2, ATP1A1, ATP1A3, ATP2A1, ATP2A2, ATP2B3, ATP2C1, ATP4A, ATP6AP2, ATP6V0A2, ATP6V1B2, ATP7A, ATP7B, ATP8B1, ATR, ATRX, ATXN1, ATXN10, ATXN2, ATXN3, ATXN7, AUH, AURKC, AUTS2, AVP, AVPR2, AXIN2, B2M, B3GALT6, B3GAT3, B3GLCT, B4GALNT1, B4GALT1, B4GALT7, BAG3, BANF1, BAP1, BCAP31, BCHE, BCKDK, BCO1, BCOR, BCS1L, BEAN1, BEST1, BGN, BHLHA9, BICD2, BLM, BLMH, BLOC1S3, BLOC1S6, BLVRA, BMP2, BMP4, BMP6, BMPER, BMPR2, BOLA3, BPGM, BPNT2, BRAF, BRAT1, BRCA1, BRCA2, BRCC3, BRF1, BSCL2, BTD, BTK, C1QTNF5, C2CD3, C3, CA2, CA5A, CACNA1A, CACNA1C, CACNA1D, CACNA1F, CACNA1G, CACNA1S, CACNB4, CAD, CAMTA1, CAPN1, CAPN3, CAPN5, CARD11, CARD14, CARD9, CARS2, CASK, CASP8, CASQ1, CASR, CAST, CAT, CAV3, CBL, CBS, CCDC174, CCDC78, CCDC88A, CCDC88C, CCN6, CCND1, CCNQ, CCR5, CCT5, CD151, CD320, CD3G, CD40, CD40LG, CD46, CD59, CD8A, CD96, CDC42, CDC73, CDH11, CDH23, CDH3, CDKL5, CDKN1B, CDKN1C, CDKN2A, CDSN, CEBPA, CENPF, CEP19, CEP55, CERS1, CFB, CFC1, CFD, CFH, CFI, CFP, CFTR, CHCHD10, CHKB, CHM, CHMP1A, CHRDL1, CHRM3, CHRNA7, CHRNG, CHST3, CHST6, CHSY1, CHUK, CIDEC, CILK1, CITED2, CIZ1, CKAP2L, CLCN1, CLCN2, CLCN4, CLCN5, CLCN7, CLCNKB, CLDN1, CLDN10, CLDN16, CLDN19, CLIC2, CLN3, CLN5, CLN6, CLN8, CLP1, CLPB, CLTCL1, CNBP, CNNM4, CNTN1, CNTNAP2, COA8, COASY, COG1, COG2, COG4, COG5, COG6, COG7, COG8, COL10A1, COL11A1, COL11A2, COL17A1, COL18A1, COL1A1, COL1A2, COL27A1, COL2A1, COL3A1, COL4A1, COL4A5, COL6A2, COL6A3, COL7A1, COMP, COPA, COQ2, COQ4, COQ6, COQ8A, COQ9, CORO1A, COX4I2, COX6A1, CP, CPA6, CPOX, CPS1, CPT1A, CPT1C, CPT2, CRB1, CRB2, CREBBP, CRIM1, CRPPA, CRYAB, CRYGD, CSF3R, CST3, CTCF, CTDP1, CTH, CTLA4, CTNNB1, CTNS, CTPS1, CTSA, CTSB, CTSC, CTSD, CTSF, CTSK, CUL3, CUL4B, CWC27, CWF19L1, CXCR2, CXCR4, CYBB, CYLD, CYP11A1, CYP11B1, CYP11B2, CYP17A1, CYP19A1, CYP21A2, CYP26B1, CYP26C1, CYP27A1, CYP2B6, CYP2C19, CYP2C9, CYP2D6, CYP2U1, CYP4V2, CYP51A1, CYP7A1, CYP7B1, DACT1, DAG1, DARS1, DARS2, DBH, DCAF17, DCAF8, DCDC2, DCHS1, DCLRE1C, DCN, DCTN1, DCX, DCXR, DDC, DDHD1, DDHD2, DDOST, DDR2, DDRGK1, DDX11, DDX3X, DDX41, DDX59, DEAF1, DES, DGAT2, DGKE, DGUOK, DHCR24, DHCR7, DHFR, DHH, DHODH, DHTKD1, DIAPH1, DICER1, DIS3L2, DKK1, DLAT, DLD, DLX3, DLX5, DMD, DMGDH, DMPK, DMXL2, DNA2, DNAJB2, DNAJB6, DNAJC12, DNAJC19, DNAJC3, DNAJC5, DNASE1L3, DNM1L, DNM2, DNMT1, DNMT3A, DOCK2, DOCK7, DOCK8, DOLK, DPAGT1, DPH1, DPM1, DPM2, DPM3, DPP6, DPYD, DPYS, DSC3, DSG1, DSP, DSPP, DST, DTNBP1, DUOX2, DYM, DYNC1H1, DYNC2H1, DYRK1A, DYSF, EARS2, EBP, ECEL1, ECM1, EDNRA, EEF2, EFEMP2, EFHC1, EFNB1, EFTUD2, EGR2, EHMT1, EIF2AK3, EIF2AK4, EIF2S3, EIF4A3, ELAC2, ELANE, ELMO2, ELN, ELOVL4, ELOVL5, ELP1, EMC1, EMG1, EMILIN1, EMP2, ENO3, ENPP1, ENTPD1, EP300, EPAS1, EPCAM, EPG5, EPHB4, EPOR, ERBB3, ERC1, ERCC6L2, ERF, ERGIC1, ERLIN1, ERLIN2, ERMARD, ESCO2, ESR1, ETHE1, EXOSC2, EXPH5, EXT1, EXT2, EXTL3, EYA4, F10, F11, F12, F2, F5, F7, F8, F9, FA2H, FADD, FAH, FAM111A, FAM111B, FAM20A, FAM20C, FAN1, FANCB, FAR1, FARS2, FASTKD2, FBLN1, FBLN5, FBN1, FBN2, FBP1, FBXL4, FCGR2C, FCGR3A, FCGR3B, FCN3, FECH, FERMT1, FERMT3, FGA, FGD1, FGD4, FGF10, FGF14, FGF16, FGF23, FGF3, FGF5, FGFR1, FGFR2, FGFR3, FH, FHL1, FIBP, FIG4, FKBP10, FKBP14, FKRP, FKTN, FLCN, FLI1, FLNA, FLNB, FLNC, FLT3, FLVCR1, FLVCR2, FMO3, FMR1, FN1, FOLR1, FOXC2, FOXE1, FOXE3, FOXF1, FOXG1, FOXL2, FOXN1, FOXP1, FOXP2, FOXP3, FPR1, FREM1, FREM2, FRMD4A, FSHB, FSHR, FTCD, FTH1, FTL, FTO, FUCA1, FUZ, FXN, FZD2, FZD6, G6PC1, G6PC3, G6PD, GAA, GALC, GALE, GALK1, GALNS, GALT, GAMT, GAN, GATA1, GATA2, GATA3, GATA4, GATA6, GATAD2B, GATM, GBA1, GBA2, GBE1, GCDH, GCGR, GCH1, GCK, GCLC, GCM2, GDAP1, GDF1, GDF5, GFAP, GFER, GFI1B, GFM1, GGCX, GGT1, GH1, GHR, GHSR, GINS1, GJA1, GJA8, GJB1, GJB2, GJB3, GJB6, GJC2, GK, GLA, GLB1, GLE1, GLI2, GLI3, GLIS3, GLMN, GLRX5, GLUD1, GLUL, GLYCTK, GM2A, GMPPB, GNA11, GNA14, GNAL, GNAQ, GNAS, GNB1, GNB4, GNE, GNMT, GNPAT, GNPTAB, GNPTG, GNS, GOSR2, GP1BA, GP6, GPC1, GPC6, GPD1, GPHN, GPI, GPKOW, GPNMB, GPR101, GPR143, GPRASP2, GPSM2, GPT2, GPX4, GRHL2, GRHPR, GRIA3, GRID2, GRIN1, GRIN2A, GRM1, GRN, GSC, GSN, GSR, GSS, GTPBP3, GUCY1A1, GUCY2C, GUSB, GYG1, GYS1, GYS2, GZF1, HACE1, HADH, HADHA, HAL, HARS1, HAX1, HBB, HBG2, HCFC1, HDAC4, HDAC6, HERC1, HERC2, HEXA, HEXB, HFE, HGD, HGSNAT, HHAT, HIBCH, HIKESHI, HINT1, HK1, HLA-A, HLA-B, HLA-DPB1, HLA-DRA, HLA-DRB1, HLCS, HLX, HMBS, HMGCL, HMGCS2, HMX1, HNF1A, HNF1B, HNF4A, HNRNPDL, HNRNPK, HNRNPU, HOGA1, HOXA1, HOXA13, HOXA2, HOXB1, HOXD10, HOXD13, HPCA, HPD, HPGD, HPRT1, HR, HRAS, HRG, HSD11B2, HSD17B10, HSD17B3, HSD3B2, HSD3B7, HSPA9, HSPB1, HSPB8, HSPD1, HSPG2, HTR1A, HTRA1, HTRA2, HTT, HUWE1, HYAL1, HYAL2, HYCC1, IARS2, IBA57, IDH1, IDH2, IDS, IDUA, IER3IP1, IFITM5, IFNGR1, IFNGR2, IFRD1, IFT122, IFT57, IGBP1, IGF1, IGF1R, IGFALS, IGFBP7, IGHMBP2, IGSF1, IGSF3, IHH, IKBKB, IKBKG, IKZF1, IL11RA, IL12B, IL12RB1, IL1RN, IL21, IL21R, IL2RA, IL2RG, IL36RN, IL7R, INF2, INHBA, INPP5E, INPPL1, INSR, IPMK, IQSEC2, IRAK4, IRF6, IRF8, IRX5, ISCA2, ISCU, ISG15, ITCH, ITGA3, ITGA7, ITGB2, ITM2B, ITPA, ITPR1, ITPR2, IVD, JAG1, JAGN1, JAK3, JAM3, JMJD1C, JPH3, JUP, KANK2, KANSL1, KARS1, KAT6A, KAT6B, KCNA1, KCNC1, KCNC3, KCND3, KCNH1, KCNJ10, KCNJ11, KCNJ13, KCNJ5, KCNJ6, KCNK9, KCNMA1, KCNQ2, KCNV2, KCTD1, KCTD7, KDM1A, KDM5C, KERA, KHK, KIDINS220, KIF11, KIF14, KIF15, KIF1A, KIF1B, KIF1C, KIF22, KIF23, KIF5A, KIF7, KIFBP, KIT, KITLG, KLF1, KLHDC8B, KLHL24, KLHL3, KLHL9, KLKB1, KMT2A, KNG1, KPNA7, KPTN, KRAS, KRT1, KRT10, KRT14, KRT17, KRT2, KRT5, KRT6C, KY, KYNU, L1CAM, L2HGDH, LAMA1, LAMA2, LAMA3, LAMA5, LAMB1, LAMB2, LAMC2, LAMC3, LAMP2, LAMTOR2, LARP7, LARS1, LARS2, LAS1L, LAT, LBR, LCAT, LCK, LCT, LDB3, LDHA, LDHB, LEMD3, LEP, LEPR, LHB, LHCGR, LHX3, LHX4, LIAS, LIFR, LIMS2, LIPA, LIPC, LIPE, LIPT1, LIPT2, LITAF, LMBR1, LMBRD1, LMNA, LMNB1, LMNB2, LMX1B, LONP1, LPIN2, LPL, LRBA, LRMDA, LRP1, LRP2, LRP5, LRPPRC, LRRK1, LRSAM1, LTBP2, LTBP3, LYST, LYZ, MAB21L2, MAFB, MAG, MAGEL2, MAGT1, MALT1, MAN1B1, MAN2B1, MANBA, MAOA, MAP3K14, MAP3K20, MAP3K7, MAPKAPK3, MAPT, MARS2, MASP2, MAT1A, MATN3, MATR3, MBD5, MBL2, MBTPS2, MC4R, MCEE, MCM4, MCM9, MCOLN1, MCTP2, MECP2, MECR, MED12, MED13L, MED17, MED25, MEF2C, MEFV, MEGF10, MEIS2, MEN1, MET, MFF, MFN2, MFRP, MFSD8, MGAT2, MGME1, MGP, MICU1, MID1, MIPEP, MITF, MKKS, MLYCD, MMAA, MMAB, MMACHC, MMADHC, MME, MMP13, MMP19, MMUT, MNX1, MOCOS, MOCS1, MOCS2, MOGS, MORC2, MPC1, MPDU1, MPDZ, MPI, MPL, MPO, MPV17, MPZ, MRE11, MRPL3, MRPL44, MRPS16, MRPS22, MRPS7, MSH3, MSMO1, MSN, MSTN, MSTO1, MSX1, MSX2, MT-ATP6, MT-CYB, MTAP, MTFMT, MTHFR, MTM1, MTMR2, MTO1, MTOR, MTPAP, MTR, MTRR, MTTP, MUC1, MUTYH, MVK, MYBPC1, MYC, MYD88, MYH11, MYH14, MYH2, MYH3, MYH7, MYH8, MYH9, MYMK, MYO18B, MYO5A, MYO5B, MYO6, MYOT, MYSM1, NAA10, NACC1, NADK2, NAGA, NAGLU, NAGS, NANOS1, NANS, NARS2, NAT2, NBAS, NBN, NCOR2, NDE1, NDP, NDRG1, NDUFAF1, NEB, NECTIN1, NECTIN4, NEFL, NEK1, NEK9, NEU1, NEUROG3, NEXMIF, NF1, NF2, NFIA, NFIX, NFKB2, NFKBIA, NFU1, NGLY1, NHEJ1, NHS, NIN, NIPA1, NIPBL, NKX2-1, NKX2-5, NKX3-2, NKX6-2, NLRC4, NLRP1, NLRP12, NLRP3, NOD2, NOG, NOL3, NONO, NOP56, NOTCH2, NOTCH3, NPHP3, NPHS1, NPHS2, NPM1, NPR2, NR0B1, NR1H4, NR2E3, NR2F1, NR3C1, NR3C2, NSD1, NSDHL, NT5C2, NT5C3A, NT5E, NTHL1, NTRK1, OAT, OCLN, OCRL, OFD1, OGDH, OPA1, OPA3, OPHN1, OPLAH, OPN1SW, ORAI1, OSTM1, OTC, OTUD6B, OTULIN, OTX2, OVOL2, OXCT1, P2RY12, PABPN1, PACS1, PAFAH1B1, PAH, PAM16, PANK2, PAPSS2, PAX2, PAX3, PAX6, PC, PCBD1, PCDH19, PCLO, PCNA, PCNT, PCSK1, PCYT1A, PDE10A, PDE3A, PDE4D, PDE8B, PDGFRA, PDGFRB, PDHA1, PDHB, PDHX, PDK3, PDP1, PDSS1, PDYN, PEPD, PEX10, PEX5, PEX7, PFKM, PGAM2, PGAP1, PGK1, PGM1, PGM3, PHEX, PHF6, PHF8, PHGDH, PHKB, PHOX2B, PIEZO2, PIGA, PIGG, PIGL, PIGN, PIGT, PIK3CA, PIK3R1, PIKFYVE, PITX1, PITX2, PITX3, PKHD1, PKLR, PKP1, PLA2G4A, PLA2G5, PLA2G6, PLAA, PLAT, PLAU, PLCD1, PLCG2, PLEC, PLEKHG4, PLEKHG5, PLG, PLIN1, PLOD1, PLOD3, PLP1, PLS3, PMM2, PMP2, PMP22, PMPCA, PNKP, PNP, PNPLA2, PNPLA6, PNPO, PNPT1, POC1A, POGLUT1, POGZ, POLA1, POLD1, POLE, POLG, POLH, POLR3A, POLR3B, POMC, POMGNT1, POMK, POMP, POMT1, POMT2, POPDC1, POR, PORCN, POU3F4, PPARG, PPOX, PPP2R1A, PPP2R2B, PPP2R5D, PPT1, PQBP1, PRDM8, PRF1, PRG4, PRKACG, PRKAG2, PRKAR1A, PRKAR1B, PRKCG, PRKD1, PRKDC, PRKRA, PRLR, PRMT7, PRNP, PROC, PRODH, PROM1, PROS1, PRPH2, PRPS1, PRX, PSAP, PSAT1, PSMB8, PSPH, PSTPIP1, PTCH1, PTDSS1, PTEN, PTF1A, PTH1R, PTPN11, PTPN14, PTPN22, PTPN3, PTPRC, PTPRF, PTRH2, PTS, PUF60, PURA, PUS3, PYCR1, PYCR2, PYGL, PYGM, QDPR, RAB27A, RAB39B, RAB3GAP2, RAB7A, RAC1, RAC2, RAG1, RAI1, RANBP2, RARS1, RARS2, RASA1, RASGRP2, RB1, RBBP8, RBCK1, RBM10, RBM28, RBM8A, RBP4, RCBTB1, RDH11, RECQL4, REEP1, REEP2, RELN, REN, RERE, RET, RFT1, RFX6, RHAG, RHBDF2, RHOH, RIN2, RIPK4, RLBP1, RMND1, RNF135, RNF168, RNF43, ROBO3, ROR2, RORC, RP1L1, RPGR, RPIA, RPL10, RPS14, RPS6KA3, RRM2B, RS1, RSPO1, RSPO4, RSPRY1, RTN2, RTTN, RUBCN, RUNX2, RYR1, SAA1, SACS, SALL4, SAMD9, SAMD9L, SAR1B, SARDH, SARS2, SASH1, SATB2, SBF1, SBF2, SC5D, SCARB2, SCARF2, SCN11A, SCN4A, SCN9A, SCO2, SCP2, SCYL1, SDHD, SEC23A, SEC23B, SECISBP2, SELENOI, SELENON, SEPTIN9, SERAC1, SERPINA1, SERPINA6, SERPINB7, SERPINC1, SERPINE1, SERPINF2, SERPING1, SERPINI1, SETBP1, SETD5, SETX, SF3B4, SFRP4, SFTPB, SFTPC, SFXN4, SGCA, SGCB, SGCD, SGCG, SGO1, SGPL1, SGSH, SH2B1, SH2B3, SH3BP2, SH3PXD2B, SH3TC2, SHANK3, SHH, SHOX, SHPK, SHROOM4, SI, SIGMAR1, SIM1, SIN3A, SIX2, SIX6, SLC11A1, SLC11A2, SLC12A6, SLC16A1, SLC16A12, SLC16A2, SLC17A5, SLC18A2, SLC19A2, SLC19A3, SLC1A1, SLC1A3, SLC1A4, SLC22A5, SLC24A5, SLC25A1, SLC25A12, SLC25A13, SLC25A15, SLC25A19, SLC25A20, SLC25A24, SLC25A26, SLC25A3, SLC26A2, SLC26A3, SLC27A4, SLC27A5, SLC29A3, SLC2A1, SLC2A10, SLC2A2, SLC30A10, SLC30A9, SLC33A1, SLC34A2, SLC34A3, SLC35A1, SLC35A2, SLC35A3, SLC35C1, SLC37A4, SLC38A8, SLC39A13, SLC39A14, SLC39A4, SLC39A8, SLC3A1, SLC45A2, SLC46A1, SLC4A1, SLC4A11, SLC4A4, SLC52A1, SLC5A1, SLC5A2, SLC67A1, SLC6A17, SLC6A19, SLC6A2, SLC6A3, SLC6A8, SLC7A7, SLC7A9, SLC9A1, SLC9A6, SLCO1B1, SLCO2A1, SLFN14, SLITRK6, SLURP1, SMAD3, SMAD4, SMARCA2, SMARCA4, SMARCAD1, SMARCAL1, SMARCB1, SMCHD1, SMO, SMOC1, SMOC2, SMPD1, SMS, SNAP29, SNRPB, SNRPN, SNX14, SON, SOST, SOX10, SOX18, SOX2, SOX3, SOX5, SOX9, SP110, SPART, SPAST, SPECC1L, SPG11, SPG21, SPG7, SPINK5, SPR, SPRED1, SPRTN, SPTBN2, SRC, SRCAP, SRD5A2, SRD5A3, SRP72, SRY, SSR4, ST14, ST3GAL5, STAC3, STAG1, STAG2, STAMBP, STAR, STAT1, STAT3, STAT5B, STEAP3, STIM1, STING1, STK11, STK4, STRADA, STS, STT3A, STT3B, STUB1, SUCLA2, SUCLG1, SUFU, SUGCT, SUMF1, SUOX, SURF1, SYN1, SYNE1, SYT1, SYT14, TACSTD2, TAF1, TAF2, TALDO1, TANGO2, TAPT1, TARS2, TAT, TBC1D24, TBC1D7, TBCD, TBCE, TBCK, TBL1XR1, TBP, TBR1, TBX1, TBX15, TBX18, TBX19, TBX22, TBX3, TBX4, TBX5, TBX6, TBXA2R, TBXAS1, TBXT, TCAP, TCF4, TCN2, TCTN3, TDO2, TDP1, TDP2, TEAD1, TECPR2, TEK, TELO2, TET2, TF, TFAP2A, TFAP2B, TFG, TFR2, TFRC, TGDS, TGFB1, TGFBI, TGFBR1, TGFBR2, TGM1, TGM6, TH, THAP1, THBD, THOC2, THOC6, THPO, THRB, TIA1, TIMM50, TIMM8A, TIMP3, TINF2, TJP2, TK2, TKT, TLL1, TMCO1, TMEM126A, TMEM127, TMEM165, TMEM185A, TMEM240, TMEM70, TMPRSS15, TMPRSS4, TMPRSS6, TNFAIP3, TNFRSF11A, TNFRSF1A, TNFRSF4, TNK2, TNNI3K, TNNT1, TNPO3, TNXB, TOE1, TOR1A, TOR1AIP1, TP53, TP63, TPI1, TPK1, TPM3, TPP1, TPP2, TRAPPC11, TRAPPC12, TRAPPC2, TRAPPC9, TREH, TREX1, TRH, TRHR, TRIM2, TRIM32, TRIM37, TRIO, TRIP11, TRIP4, TRMT10C, TRMT5, TRMU, TRNT1, TRPA1, TRPC3, TRPM6, TRPS1, TRPV4, TSEN54, TSFM, TSHB, TSHR, TSHZ1, TSPYL1, TTBK2, TTC7A, TTI2, TTN, TTPA, TTR, TUBA1A, TUBA8, TUBB2B, TUBB3, TUBB4A, TUFM, TWIST2, TWNK, TXN2, TYK2, TYR, TYRP1, UBA1, UBE2A, UBE3A, UBE3B, UBIAD1, UBR1, UBTF, UCHL1, UCP2, UFSP2, UGT1A1, UMOD, UMPS, UNC119, UNG, UPB1, UROC1, UROD, USB1, USP18, USP7, USP8, USP9X, UTP4, VAC14, VAMP1, VAPB, VARS2, VCAN, VCP, VDR, VHL, VKORC1, VMA12, VMA21, VMA22, VPS11, VPS13A, VPS13B, VPS33A, VPS37A, VRK1, VWF, WAC, WAS, WASHC5, WDPCP, WDR26, WDR35, WDR45, WDR48, WFS1, WNK1, WNK4, WNT10A, WNT4, WNT7A, WRN, WT1, WWOX, XDH, XK, XPNPEP2, XYLT1, XYLT2, YAP1, YARS1, YWHAE, YY1, YY1AP1, ZAP70, ZBTB18, ZBTB20, ZC4H2, ZEB2, ZFR, ZFYVE26, ZIC1, ZMPSTE24, ZNF335, ZNF462, ZNF750, ZSWIM6

Column: 41467_2021_26674_MOESM9_ESM.csv--GENE
Caption: Supplementary Data 6
Genes (120): ABCA6, ABCB7, ABCC3, ABCD1, ABLIM2, ACE, ACTN3, APOB, ARFGEF2, ARID1B, ATXN1, BCL11A, BCOR, BRWD3, CABIN1, CACNA1C, CACNA2D1, CASP8, CCDC22, CCM2, CDKL5, CEP290, CEP41, CFAP45, CHD2, CLN8, CMPK2, CNNM3, CNTNAP2, COL27A1, COL4A1, COL4A2, CPAMD8, CTNS, DCHS1, DPAGT1, EBNA1BP2, EFCAB6, EGF, ENTREP3, ESPN, FAAH2, FBN2, FREM2, FRMPD3, GLA, GOLGA6D, GPR119, GRAMD4, GRIN2D, H2AC7, HEATR5B, HUWE1, IFT140, IGDCC4, INO80, INTS1, JADE3, KANSL1L, KCNK7, LAMA1, LRBA, LRRC37A3, LUZP4, MAGEB1, MAPRE2, MAZ, MCM6, METTL26, MSLN, MUC4, MYO5B, NDST1, NHERF2, NOTCH3, NSD1, NUP107, NUP133, PAFAH1B1, PGAP6, PLA2G4D, PLA2G6, PLXNB3, POF1B, POLA2, POLD1, PRDM12, PROKR2, PRSS56, PSMC6, PYCR2, RAD54L, RBMXL3, RUSC2, S100A13, SHANK1, SHH, SLC27A3, SNX10, SRRM2, SULT1A1, TAS2R43, TASOR2, TBCK, THEMIS2, TMEM114, TMEM231, TRPS1, TSC2, TTN, TWNK, TYMP, TYW3, UNC80, UPK3A, VIPAS39, WDR11, XKRX, ZNF414, ZNF618
